Paper: PMC11068779
Gene lists read by software from the paper's tables and supplementary files (Rummagene). Names were converted to human gene symbols, whatever the organism studied; row order is not kept.

Column: 41598_2024_Article_60358.nxml-Table_1-Receptor
Genes (6): CCR10, CCR2, CCR4, CCR6, CD4, CXCR4
